Gene lists read by software from the paper's tables and supplementary files (Rummagene). Names were converted to human gene symbols, whatever the organism studied; row order is not kept.

Genes (144): CFB, ANXA2, RCSD1, RNASE1, ANXA5, PARK7, LUM, B2M, SDC1, TPI1, PLG, CST4, STOM, S100A8, JCHAIN, AGT, ITIH1, TPPP3, C2, UBC, CFH, PTMA, CAPS, HSPA8, FGB, ANXA3, ENO1, SERPINA7, CLEC3B, CDH1, CLC, TMSB4X, NPC2, ARHGDIA, SELENBP1, CBR1, APOH, ITIH3, BPIFB1, PRR4, A2M, GRN, CTSD, A1BG, APOA4, CD55, HSP90AA1, F2, RETN, PRDX1, CD5L, HHLA2, APOE, LYZ, LTF, GPRC5A, HP, TGM2, SMR3B, QSOX1, SERPINA3, FN1, TGFBI, WFDC2, C9, PON1, KNG1, UBA1, CAPG, CLIC6, TPM3, PKM, EZR, NHERF1, SLPI, CRTAC1, ITIH4, SFTPB, AHSG, APOD, APOC3, GAPDH, APOL1, EFEMP1, FILIP1L, GSTP1, IGFALS, ITIH2, NCOR1, HSPB1, PIGR, FGG, C5, RNASE3, DMBT1, PGK1, FETUB, LCP1, SDCBP, PRDX6, ANXA1, CFL1, APOB, GSN, SCGB1A1, APCS, HSPA1A, CD44, SUSD2, ALB, CNDP2, CLIC1, TUBA1B, FCGBP, NAPSA, SERPIND1, LGALS3BP, C1S, CFHR1, CTSC, PRSS1, ALDH1A1, CFD, FGA, NTM, LCN2, SCGB3A1, TTR, VTN, C8G, APOA1, SHBG, ICAM1, AMY2A, APOA2, BASP1, SERPINA1, RYR2, SFTPD, MUC1, KLKB1, PGLYRP2, APRT, F12
Column: 12014_2022_9351_MOESM3_ESM.xlsx-master_protein_tableI-Gene_Name
Caption: S1. Fifty-six proteins were increased by SBP-Ag (red symbols, Additional file 1: Fig. S1); 10**3**  Additional file 3: Table S2. The identification and abundance of the significant proteins for each sample

Paper: PMC9117591
